Paper: PMC10768867
Source: Rummagene, which extracts columns of genes from supplementary tables. Genes are given as human symbols even where the study used another organism, and not in the table's order.

Column: TEMI_A_2275606_SM5714.docx-0-Gene
Caption: Supplemental Material  Click here for additional data file
Genes (11): ADAMTS1 CSF2 DUSP5 E2F1 FOS GAPDH JUN MYBL2 PLK3 PRSS35 VNN2

Column: TEMI_A_2275606_SM5714.docx-1-Gene
Caption: Supplemental Material  Click here for additional data file
Genes (151): ABCA1 ABCC2 ABLIM1 ACADSB ACAT2 ACY1 ADAM28 ADAMTS1 AGPAT5 AGT ANKRD37 APOA1 AQP3 AREG ATP5IF1 BDH1 C1orf54 C9 CBR1 CCL3L1 CCL4 CCL5 CD82 CD83 CGN CHRNA1 CINP CSF2 CYB5B CYP51A1 DBI DKK3 DNAJC12 DPYD DUSP5 E2F1 ECI2 ELAPOR1 ELAVL2 ENPP1 ENPP6 EXOSC8 F3 FADS2 FANCD2 FANCM FBXO32 FDPS FGFBP3 FOS FOXA1 GDF9 GK GPRC5B GPX3 GRN GSTA1 GSTA2 GSTA4 H2BC5 HBEGF HDC HELLS HEXA HEY2 HMGA1 HOPX HSD17B7 HSPA1A IER3 IFIT1 IGFBP6 IL10RB IL18 IL6 IL7R ISG15 ITGA5 ITGAV ITIH3 ITPR3 JUN LRIG3 MAPK13 MCM3 MCM4 MGST1 MID2 MMP14 MT1A MYBL2 NCF4 NHERF1 NPC2 NUF2 ODF2 P2RX4 PDE6C PDLIM1 PDZK1 PITPNC1 PLEK2 PLK3 PPBP PRDX5 PRIM2 PRSS35 RAD51AP1 RBP4 RENBP RFC3 RIDA RIMKLB RIPOR3 RNASE4 RPS3 SELENOP SERPINI1 SGCG SIX1 SLC35C1 SLC3A1 SLC46A2 SLC46A3 SMIM19 SMOX SNAI1 SOX4 SPP1 SQLE STMN1 TCF19 TDP1 TEX9 TGFB1 TIMP2 TINAG TMEM68 TMEM79 TNF TNFRSF12A TRA2B TSPAN7 TYROBP UFC1 UGT1A6 VAV3 VCAM1 VIL1 VNN2 WDHD1
